Paper: PMC10057809
Gene lists read by software from the paper's tables and supplementary files (Rummagene). Names were converted to human gene symbols, whatever the organism studied; row order is not kept.

Column: pcbi.1010939.s008.xlsx-RBP-protein; pcbi.1010939.s010.xlsx-score_e-RBP; pcbi.1010939.s010.xlsx-score_m-RBP; pcbi.1010939.s009.xlsx-10RBPs_e-Unnamed_0; pcbi.1010939.s009.xlsx-10RBPs_m-Unnamed_0
Caption: alternative splicing events and the top 10 RNA-binding proteins (see for more details in **S5 Table**)  The 50 alternative splicing events and 10 RNA-binding proteins selected in this study.(XLSX)  Click here for additional data file
Genes (10): CAVIN1, DZIP1, LARP4, PIWIL4, SMAD6, TDRD10, YBX3, ZCCHC24, ZFP36, ZFP36L2

Column: pcbi.1010939.s010.xlsx-rbp_m-source; pcbi.1010939.s010.xlsx-rbp_e-target
Caption: most influential RNA-binding protein in the RNA-binding protein network during the epithelial state (see **S7 Table**)  The MCC of the 10 RNA-binding proteins in the epithelial state and the mesenchymal state, respectively.ZCCHC24 was identified as the most influential RNA-binding protein in the RNA-binding protein network during the epithelial state and PIWIL4 was identified as the most influential RNA-binding protein in the RNA-binding protein network during the mesenchymal state.(XLSX)  Click here for additional data file
Genes (8): CAVIN1, DZIP1, PIWIL4, TDRD10, YBX3, ZCCHC24, ZFP36, ZFP36L2

Column: pcbi.1010939.s010.xlsx-rbp_m-target
Genes (8): CAVIN1, DZIP1, LARP4, PIWIL4, SMAD6, TDRD10, YBX3, ZCCHC24

Column: pcbi.1010939.s010.xlsx-rbp_e-source
Genes (7): CAVIN1, LARP4, PIWIL4, SMAD6, YBX3, ZCCHC24, ZFP36
